Gene lists read by software from the paper's tables and supplementary files (Rummagene). Names were converted to human gene symbols, whatever the organism studied; row order is not kept.

Genes (7): DMBT1, HMGB2, NEFH, NUCKS1, PSAP, S100A8, TAGLN
Column: v1.xml-Table_1-Gene_symbol

Paper: PMC4696041
